Paper: PMC2574672
Source: Rummagene, which extracts columns of genes from supplementary tables. Genes are given as human symbols even where the study used another organism, and not in the table's order.

Column: v1.xml-Table_1-Symbol
Genes (16): CIAO1 FDXR FXN GFER GLRX5 HSCB HSPA9 IBA57 ISCA1 ISCA2 ISCU LYRM4 NARF NFU1 NUBP1 NUBP2
